Paper: PMC5844115
Gene lists read by software from the paper's tables and supplementary files (Rummagene). Names were converted to human gene symbols, whatever the organism studied; row order is not kept.

Column: 12943_2018_819_MOESM14_ESM.xlsx-miR204_miR211_targets-Unnamed_1
Caption: common predicted targets, 239 specific for miR-211 and 220 specific for miR-204 (Additional file **14**)  Table S8. The predicted targets for miR-204 and miR-211: common and miR-specific targets. (XLSX 96 kb)
Genes (218): ABCE1, ADAMTS19, ADH4, ADIPOR2, ADORA2B, AGPS, ALAD, ALKAL2, ANKRD50, AP4B1, AP4E1, APLP2, APOBEC3B, ARFGAP3, ARHGAP17, ARHGAP24, ARL1, ASF1A, ATP5PB, ATPAF1, B4GALT6, BDP1, BEND2, BEND3, BEST1, BHLHE40, BLMH, BNIP2, BTN3A3, C12orf43, CACNA1D, CAPN6, CARD16, CASKIN2, CCDC18, CCDC196, CCDC90B, CCR7, CD207, CDC73, CDYL, CELA2B, CFAP58, CLDN23, CMTM6, CNPPD1, CNTLN, COMMD4, COQ8B, CPSF6, CREBBP, CREBZF, CSMD2, CWC27, DAW1, DCLK1, DDI1, DDX28, DDX3X, DISC1, DRAM1, DTWD1, DYRK3, EARS2, EGFR, EGR3, ELAVL4, ELP3, ELP4, EPHA10, ERCC4, ERI1, EYA4, FAM110B, FAM161A, FCHO2, FCHSD2, FGF9, FHL5, FOXN2, FXR2, FZD7, GALNT1, GEN1, GID8, GLS, GNB4, GON7, GOSR2, GPATCH2, GPD2, GTPBP4, HLA-DPA1, HLA-DQB1, HLA-F, HLA-G, HOATZ, HPRT1, IDO2, IL16, IL36RN, IQGAP3, IRF2BP2, ISL1, ITGB3, KDM5A, KIAA0586, KIAA1586, KICS2, KIF3B, KIZ, KLHL18, KLRG2, KRCC1, LAMP3, LANCL3, LMBR1L, LRCH1, LRP2BP, LRRTM4, LSM11, LSM2, LY75, MACC1, MAML3, MBNL2, MDN1, MEGF11, MFAP1, MGP, MICAL2, MRPL57, MS4A7, MTA1, MVK, NAE1, NDNF, NDUFAF6, NDUFAF7, NMI, NOX5, NTNG1, NUCKS1, OCIAD1, OPN1MW, OPN4, PABPC1, PCM1, PCYT1A, PDE12, PGAP6, PGM2L1, PIK3CG, PIK3R1, PPM1M, PPP1R12C, PPP1R8, PROM1, PRR14L, PTBP3, PWP1, RBM26, RELCH, RERE, RIF1, RNASET2, RNF139, ROCK1, RPL11, SEMA3A, SEPTIN11, SFXN3, SI, SLC22A25, SLC35F1, SLITRK3, SNRNP48, SNRPA1, SPAST, SQLE, SRP9, SRSF10, STK33, STOM, STRADA, SWT1, SYNGAP1, TARS3, TBC1D31, TCEAL9, TET3, THBS4, TMED5, TMED8, TMEM106A, TMEM144, TMEM203, TMEM260, TNXB, TRIM63, TSPYL6, TTC6, UNC5B, USP5, VTCN1, WNT9B, XPNPEP2, XRRA1, YEATS2, ZBTB5, ZFP3, ZKSCAN5, ZNF146, ZNF189, ZNF337, ZNF503, ZNF875, ZSWIM8

Column: 12943_2018_819_MOESM14_ESM.xlsx-miR204_miR211_targets-Unnamed_2
Genes (192): ACADSB, ADAM19, AMFR, AP1G1, ARF5, ARL6IP1, ASPHD1, ATF1, ATF7, ATG4A, ATP6V1A, ATP9A, ATXN7L2, B4GALT4, BAG4, BAGE5, BORCS7, C7, CALR, CAST, CBLB, CCDC125, CCDC172, CDC27, CDKN1C, CEP44, CEP57, CFAP298, CFAP47, CFLAR, CLEC4M, CLEC7A, CMTR2, CNEP1R1, CNNM3, CNP, COA3, COQ5, CRACDL, CRTAM, CUL2, DAOA, DECR2, DENND2D, DLD, DNASE1L1, DSPP, EBF4, ELOA, ERP29, EXOC3, FAM114A2, FAM43A, FANCL, FLAD1, FLT4, FOXN3, GABRB1, GCNA, GCSAML, GIMAP7, GLYAT, GNA13, GNB1, GOLGA7, GPALPP1, GPIHBP1, H3-3A, H3-3B, HADHB, HEMK2, HIVEP2, HLA-DOA, HMGXB4, HOXB3, IZUMO2, KATNAL2, KCNJ3, KDM6B, KL, LARS2, LHX6, LIMK2, LMNB1, LMO2, LRIG3, LRRC41, MAT2A, MBD5, ME1, MEX3D, MIPOL1, MKRN2, MLLT10, MTM1, MTNAP1, MTR, MYL6, MYO18B, NCMAP, NETO1, NPTN, NSUN7, NUDT16, OCSTAMP, P2RY14, PABPC1L2A, PABPC1L2B, PABPN1, PANK2, PDCD2, PFKFB2, PHF11, PHF20L1, PHF23, PLA2G12A, PLP1, POPDC1, POTEG, PPFIBP1, PPP2R5C, PPP3CA, PTGDS, RAB15, RAB6A, RAD51C, RAP2A, RDH10, RDH16, REEP2, RIC8B, RNASE6, RNF220, RORA, RPS6KB1, RTN4IP1, S100PBP, SACK1C, SCUBE3, SEC23IP, SEMA3C, SGK1, SH3RF2, SHROOM3, SLC25A20, SLC4A1, SLC7A11, SLCO1B3, SMCO1, SP3, SRCIN1, SSBP3, STON1, SYCE1L, SYNPO, SYPL2, SYTL2, TAF1, TBC1D3C, TBC1D3F, TBC1D3H, TBL1XR1, TCAF1, TCEA3, TDRD1, TENM2, TIGD4, TMEM161B, TMEM167A, TMEM178A, TMEM43, TMEM47, TMIE, TNFSF12-TNFSF13, TNFSF13, TNPO3, TOP2B, TPP1, TRNT1, TRUB1, UBE2V2, UBR2, USP38, USP9X, VCP, WBP1L, WTAP, XG, ZCCHC12, ZMYM4, ZNF468, ZNF507
